Source: Rummagene, which extracts columns of genes from supplementary tables. Genes are given as human symbols even where the study used another organism, and not in the table's order.

Genes (23): ASCL1 ASPG CCT6A CHCHD2 CPS1 DGCR6 GLS2 KIF26A MRPS17 NIPSNAP2 PAH PDGFRL PHKG1 PKD1L2 PRODH PSPH RBMS2 SEPTIN14 SLC7A2 SPRYD4 SUMF2 TDRD9 ZNF713
Column: 41431_2018_296_MOESM3_ESM.docx-0-Locus
Caption: conditional analysis. The 209 SNPs identified as significant in GWAS-2 are listed in Table **S3**  Supplementary table S3

Genes (8): ASPG CPS1 GLS2 PAH PKD1L2 PRODH PSPH SLC7A2
Column: 41431_2018_296_MOESM4_ESM.docx-0-Locus
Caption: 10–9 as a covariate. All of the statistics in GWAS-3 are listed in Table **S4**  Supplementary table S4

Genes (22): ASCL1 ASPG CCT4 CCT6A CHCHD2 CPS1 DGCR6 DLGAP1 GLS2 KIF26A MRPS17 NAV3 NIPSNAP2 PAH PHKG1 PRKAR1B PRODH PSPH SEPTIN14 SPRYD4 SUMF2 ZNF713
Column: 41431_2018_296_MOESM1_ESM.docx-0-Locus
Caption: SNPs showing significant associations either by genotyping or by imputation are listed in Table **S1**  Supplementary table S1

Genes (6): ASPG CPS1 GLS2 PKD1L2 PRODH SLC7A2
Column: 41431_2018_296_MOESM5_ESM.docx-0-Gene
Caption: rs1047891 in CPS1, rs8012505 in ASPG, rs8054182 in PKD1L2, and rs5747933 in PRODH (Table **S5**)  Supplementary table S5

Paper: PMC6460579
